Gene lists read by software from the paper's tables and supplementary files (Rummagene). Names were converted to human gene symbols, whatever the organism studied; row order is not kept.

Genes (1971): A1BG AACS AAK1 ABCA7 ABCD4 ABCE1 ABHD15 ABI1 ABI2 ABI3 ABLIM1 ACAA1 ACADM ACADVL ACP1 ACSL3 ACTB ACTN1 ACTN4 ADA ADAM15 ADAM19 ADAM8 ADAP2 ADCK2 ADD1 ADGRG5 ADI1 ADPGK AEBP1 AFF3 AGPAT3 AGPAT5 AGTRAP AHCY AHI1 AHNAK AHSA1 AIRIM AJM1 AK2 AKAP7 AKAP9 AKIRIN2 AKR1A1 AKR1C3 AKR7A2 AKT3 ALCAM ALDH2 ALG2 ALG5 ALOX5 ALOX5AP ANAPC11 ANAPC16 ANKRD11 ANKRD12 ANP32A ANPEP ANTXR2 ANXA1 ANXA2R ANXA5 AOAH AP2B1 AP3D1 AP3S1 APBB1IP APEX1 APH1A APLP2 APOBEC3A APOL3 APOL6 APP APPL1 AR ARF1 ARF4 ARF5 ARFGAP3 ARHGAP17 ARHGAP18 ARHGAP24 ARHGAP26 ARHGAP27 ARHGAP31 ARHGAP4 ARHGAP45 ARHGAP9 ARHGDIB ARHGEF1 ARID1B ARID3A ARID5B ARK2N ARL11 ARL6IP1 ARL6IP5 ARMC10 ARMCX6 ARMH1 ARPC3 ARRB1 ARRB2 ARRDC2 ASAH1 ASAP1 ASGR1 ASIP ASL ASPH ASPHD2 ASPNAT ATAD2B ATE1 ATF5 ATG101 ATG16L2 ATG4C ATG4D ATOSA ATOX1 ATP13A2 ATP2B1 ATP5F1A ATP5F1B ATP5F1C ATP5F1E ATP5IF1 ATP5MC1 ATP5MC3 ATP5MF ATP5MG ATP5MK ATP6AP1 ATP6V0A1 ATP6V0A2 ATP6V0B ATP6V0E1 ATP8A1 ATXN1 ATXN7L3B AUTS2 AVEN AXL AZIN1 AZIN2 B4GALT1 BACC1 BACH1 BAG1 BANP BATF BCAP31 BCL11A BCL11B BCL2 BCL2A1 BCL7A BET1 BEX4 BIN2 BIRC3 BLK BLNK BLTP2 BLVRA BORCS7 BRCA2 BRI3BP BRK1 BST1 BST2 BTAF1 BTG1 BTG2 BTK BTLA BTN3A2 BUD23 BZW1 C11orf21 C11orf58 C12orf75 C19orf38 C1GALT1 C1QBP C1orf35 C1orf56 C22orf39 C3AR1 C5AR1 C5orf24 C5orf34 CA5B CA8 CALM1 CALM2 CALM3 CALML4 CALR CAMK1 CAMK1D CAMK2D CAMK4 CAMKK2 CANX CAPG CAPN15 CAPN2 CAPRIN1 CARD11 CARD16 CARD19 CARHSP1 CASP1 CASP4 CAST CAT CBFA2T3 CBX5 CBX6 CCDC102B CCDC106 CCDC107 CCDC112 CCDC14 CCDC183 CCDC186 CCDC32 CCDC47 CCDC50 CCDC57 CCDC69 CCDC88A CCDC88C CCL5 CCND2 CCNT2 CCPG1 CCR2 CCS CCT2 CCT3 CCT6A CCT8 CD14 CD151 CD163 CD164 CD1D CD2 CD226 CD247 CD27 CD28 CD2AP CD300E CD38 CD3D CD3E CD3G CD4 CD40LG CD44 CD48 CD52 CD53 CD58 CD6 CD68 CD69 CD7 CD72 CD74 CD82 CD96 CDA CDC123 CDC16 CDC40 CDC42 CDC42EP3 CDC42SE1 CDCA7L CDH1 CDH23 CDK2AP2 CDKN1C CDKN2D CDYL CEBPA CEBPB CEBPD CEBPZOS CEMIP2 CEP126 CEP128 CEP135 CEP43 CEP68 CERS6 CFAP119 CFAP298 CFD CFLAR CFP CGAS CHAF1A CHAMP1 CHCHD1 CHCHD2 CHD9 CHML CHMP4B CHMP5 CHPF CHPT1 CIAO2A CIAPIN1 CIB1 CIB2 CIITA CISD2 CKLF CKS1B CKS2 CLASP2 CLASRP CLCC1 CLCN5 CLEC2D CLEC4C CLEC4E CLEC7A CLIC3 CLINT1 CLIP4 CLN8 CLPTM1 CLTC CMKLR1 CMTM3 CNDP2 CNP CNPY3 COBLL1 COL24A1 COMMD3 COMMD6 COMMD8 COMT COPE COPZ1 CORO1C COTL1 COX14 COX16 COX17 COX5A COX6A1 COX6C COX7A2 COX7A2L CPED1 CPNE3 CPSF4 CR1 CRBN CREB3L2 CREB5 CREG1 CRELD2 CRIM1 CRYBG3 CRYM CSF2RA CSF2RB CSF3R CSNK1E CSRP1 CST7 CSTA CSTB CTBP1 CTNNBL1 CTNS CTSB CTSC CTSL CTSV CTSW CTSZ CUEDC1 CUL4B CUTA CUX1 CUX2 CX3CR1 CXCR3 CXXC5 CYB561A3 CYB5D2 CYB5R3 CYBA CYBB CYBC1 CYC1 CYCS CYFIP2 CYP1B1 CYP27A1 CYP46A1 CYP51A1 CYRIB CYSLTR1 CYSTM1 CYTH4 CYTIP CYYR1 DAAM1 DAB2 DACH1 DAD1 DAPK1 DAPK2 DARS1 DBI DBNL DCK DCPS DDAH2 DDB2 DDIT4 DDOST DDX17 DDX60L DEF8 DENND10 DENND2D DENND3 DERL2 DERL3 DHRS7 DHX15 DIPK2A DMXL1 DNAJA1 DNAJB1 DNAJB11 DNAJB9 DNAJC1 DNAJC10 DNAJC21 DNAJC3 DNAJC4 DNAJC7 DNAJC8 DNASE1L3 DNM2 DOK1 DOK2 DOK3 DPEP2 DPP7 DPPA4 DPYD DPYSL2 DR1 DRD4 DSN1 DST DSTN DTNBP1 DTWD1 DTX3L DUSP1 DUSP2 DUSP22 DUSP23 DUSP5 DUSP6 DUT DYNLL1 DYNLRB1 DYNLT1 DYRK3 E2F5 EAF2 ECHDC1 EDEM1 EDEM2 EDF1 EEF1B2 EFHC1 EGLN3 EIF1AX EIF1AY EIF1B EIF2AK2 EIF2AK4 EIF2S2 EIF3J EIF3K EIF3M EIF4A3 EIF4E3 EIF4EBP3 EIF4G3 EIF6 ELOA ELOB ELP2 EMC7 EMP3 ENY2 EPB41L3 EPHA2 EPHB1 EPS8L2 ERCC1 ERGIC2 ERH ERLEC1 ERLN ERN1 ERO1B ERP29 ESD ETV2 ETV6 EVA1B EVI2A EVI2B EVL EXOC6 EXOSC5 FAABTP FAAH FAAP20 FABP5 FAHD2A FAM110A FAM111A FAM221B FAM43A FAM78A FAM81A FAS FBP1 FBRSL1 FBXL5 FBXO6 FBXW4 FBXW5 FCER1A FCER1G FCGR1A FCGR2A FCGR3A FCGRT FCHSD2 FCMR FCN1 FDFT1 FDPS FERMT3 FES FEZ2 FGD2 FGD4 FGL2 FGR FHIP1A FHL1 FIP1L1 FKBP2 FKBP3 FLNA FLNB FLT3 FLT3LG FMN1 FMNL1 FMNL3 FOS FOXO1 FPR1 FRY FRYL FTH1 FTL FUT7 FUZ FXYD5 FYB1 FYN FZD2 FZD3 GABARAP GABARAPL2 GALK1 GALNT3 GAPDH GAPT GAS6 GAS7 GASK1B GATA3 GBP1 GBP2 GBP3 GBP4 GBP5 GCC2 GCH1 GCHFR GCLC GDI2 GGA2 GGH GGNBP2 GIMAP1 GIMAP2 GIMAP4 GIMAP5 GIMAP6 GIMAP7 GIMAP8 GINM1 GLCE GLIPR1 GLIPR2 GLO1 GLRX5 GLT1D1 GLT8D1 GLTP GMFG GMPPB GNA12 GNA15 GNAS GNG2 GNG5 GNG7 GNL2 GNL3 GPAA1 GPATCH11 GPBAR1 GPM6B GPN3 GPR155 GPR183 GPRIN3 GPX4 GPX7 GRAMD1B GRAMD2B GRAP2 GRN GRSF1 GSAP GSN GSTK1 GTF2A2 GTF2E2 GTF2I GTF3A GTF3C6 GUCY1A1 GUCY2D GUK1 GYPC GZMA GZMB GZMK GZMM H1-0 H1-10 H2AC19 H2AJ H2AZ2 H4C3 HACD4 HCCS HCK HDAC2 HDAC9 HEATR5B HENMT1 HERC2 HERPUD1 HHEX HIGD1A HINT1 HINT2 HIPK2 HIVEP1 HK1 HK3 HLA-A HLA-C HLA-DMA HLA-DMB HLA-DOA HLA-DPA1 HLA-DPB1 HLA-DQA1 HLA-DQA2 HLA-DQB1 HLA-DRA HLA-DRB1 HLA-DRB5 HLA-E HLA-F HLTF HM13 HMGA1 HMGB2 HMGN1 HMGN2 HMGN3 HMOX1 HNMT HNRNPA1 HNRNPAB HNRNPH1 HNRNPK HNRNPL HNRNPM HNRNPU HOMER3 HOPX HOXB4 HPS3 HS3ST1 HS3ST3B1 HSD17B12 HSD17B4 HSP90B1 HSPA1A HSPA6 HSPE1 HSPH1 HVCN1 HYI HYOU1 ICAM2 ICAM3 ID2 ID3 IDH3A IER2 IER3IP1 IER5 IER5L IFI16 IFI30 IFI35 IFI44L IFI6 IFITM1 IFITM2 IFITM3 IFNAR1 IFNAR2 IGF2R IGFBP3 IGFLR1 IKZF3 IL15 IL17RA IL18R1 IL32 IL3RA IL7R ILF2 IMPACT IMPDH1 INPP4A INPP4B INTS12 IPCEF1 IQGAP2 IRAK3 IRF2 IRF2BP2 IRF2BPL IRF4 IRF7 IRF8 IRF9 IRS2 ISCA2 ISG15 ITCH ITFG2 ITGA5 ITGAE ITGAM ITGAX ITGB1 ITGB2 ITK ITM2A ITM2B ITM2C ITPR1 ITPR2 IVD IVNS1ABP JADE2 JAK2 JAML JCHAIN JKAMP JTB JUN JUNB KATNBL1 KCNE3 KCNG2 KCNK1 KCNK10 KCNK17 KCTD5 KDELR2 KDM1A KDM3A KDM4B KDM5A KIDINS220 KIF20B KIF22 KIF5B KIRREL3 KLF2 KLF3 KLHL33 KLHL6 KLRB1 KLRG1 KMO KPNA2 KRT5 KRTCAP2 KTI12 KTN1 KYNU L3MBTL3 LAGE3 LAIR1 LAIR2 LAMP5 LAMTOR1 LAMTOR4 LAMTOR5 LAP3 LAPTM5 LARP7 LARS1 LAT LAT2 LCK LCNL1 LDLRAP1 LEF1 LENG8 LFNG LGALS2 LGALS3 LGMN LHFPL2 LILRA1 LILRA2 LILRA4 LILRB1 LILRB2 LILRB3 LILRB4 LIMD1 LIMD2 LIME1 LIMS1 LMAN1 LMAN2 LMO4 LPAR6 LPCAT2 LPGAT1 LPXN LRP1 LRP5 LRRC25 LRRC26 LRRC36 LRRC37A2 LRRK1 LRRK2 LSM3 LSM4 LSM5 LSM8 LTAP1 LTK LTV1 LUC7L LUC7L3 LY6E LY86 LY9 LYAR LYN LYSMD2 LYST LYZ M6PR MACF1 MACROH2A1 MAF MAFB MAGED1 MAGOHB MAL MAN1A1 MAN2B1 MANF MAP1A MAP1LC3B MAP2K6 MAP3K2 MAP3K3 MAP4 MAP4K1 MAP9 MAPKAPK2 MAPKAPK3 MAPRE2 MARCKS MATK MBP MCC MCL1 MCM5 MCOLN2 MCRIP2 MCTS1 MCUR1 MDFIC MDM4 MDN1 MEF2A MEF2C MEF2D MEFV MEGF9 METTL6 MFNG MFSD12 MFSD2A MGLL MGST2 MIA3 MIB2 MICAL1 MICAL2 MIDEAS MIF4GD MIIP MIS18BP1 MKRN1 MLEC MLF2 MLKL MLLT1 MMP23B MMRN1 MNAT1 MNDA MOB1A MOB1B MORF4L2 MPEG1 MPG MPZL1 MRPL16 MRPL18 MRPL19 MRPL20 MRPL28 MRPL32 MRPL36 MRPL45 MRPL51 MRPL57 MRPS10 MRPS15 MRPS6 MS4A6A MS4A7 MSN MSRB3 MT-ATP6 MT-CO1 MT-CO2 MT-CO3 MT-CYB MT-ND1 MT-ND2 MT-ND3 MT-ND4 MT-ND4L MT2A MTDH MTG1 MTIF3 MTMR1 MTPN MTSS1 MTURN MX1 MXD4 MYBL1 MYBL2 MYC MYCBP MYCBP2 MYCL MYDGF MYL12A MYL12B MYL6B MYO1E MYO1F MYO1G MYO9A MZB1 N4BP2 N4BP2L1 NAA40 NACA NACC2 NADK NAGK NANS NAPA NARS1 NBDY NBEAL2 NBPF14 NCF1 NCF2 NCLN NCOA7 NCOR2 NDRG1 NDST2 NDUFA7 NDUFA9 NDUFAB1 NDUFAF3 NDUFAF8 NDUFB2 NDUFB3 NDUFB4 NDUFB6 NDUFC1 NDUFC2 NDUFS2 NDUFS3 NDUFS6 NDUFS8 NDUFV2 NEDD8 NEGR1 NEK8 NENF NFAM1 NFATC2IP NFIA NFX1 NGLY1 NHP2 NHSL2 NIBAN3 NIN NINJ1 NIPA2 NIPAL3 NIPSNAP3A NKIRAS2 NLRP1 NLRP3 NLRP7 NME2 NME4 NME8 NMT1 NNT NOP53 NOP56 NOP58 NOPCHAP1 NOTCH4 NPC1 NPC2 NPL NPM1 NRDC NREP NRG1 NRGN NRP1 NSL1 NT5C NTM NUCB1 NUCB2 NUCLEOLIN NUDT1 NUDT16 NUDT17 NUDT22 NUDT5 NUFIP1 NUP214 NUP42 OAS1 ODC1 OFD1 OGT OLA1 OPN3 ORAI1 OS9 OSCAR OST4 OSTC OTULIN OTULINL OXR1 OXSM P2RX1 P2RY13 P2RY14 P2RY6 P2RY8 P3H2 P4HB PACS2 PACSIN1 PAFAH2 PAIP1 PAIP2B PAK1 PAK1IP1 PALD1 PALM2AKAP2 PAN3 PANK3 PAPLN PARK7 PARP10 PARP14 PARP8 PARVB PARVG PAXX PBRM1 PBX2 PBX3 PCBP1 PCDH9 PCM1 PCMTD1 PCNT PCNX4 PCYOX1 PDAP1 PDCD11 PDCD4 PDE3B PDIA3 PDIA4 PDIA6 PDK4 PDXK PDXP PEBP1 PELI1 PFDN2 PFDN5 PFDN6 PFKFB2 PGGT1B PHACTR1 PHB1 PHB2 PHC3 PHEX PHF11 PHF6 PHPT1 PHYKPL PI4KA PIEZO1 PIK3CG PIK3IP1 PILRA PIM1 PIP5K1A PITPNB PITPNC1 PKM PLAAT3 PLAAT4 PLAC8 PLBD1 PLD4 PLEC PLEK PLEKHJ1 PLEKHO2 PLIN2 PLK3 PLOD3 PLP2 PLRG1 PLS3 PLSCR3 PLVAP PLXDC2 PLXNA4 PMEPA1 PMP22 PNN PNOC POLB POLD2 POLM POLR1G POLR2J3 POLR2K POMGNT1 POMP PON2 POP5 POU2F2 PPARA PPDPF PPHLN1 PPIA PPIB PPIL3 PPM1B PPM1G PPM1J PPM1K PPP1R14A PPP1R14B PPP1R15A PPP6R1 PQBP1 PRAG1 PRAM1 PRCC PRDM1 PRDX2 PRDX3 PRDX5 PRDX6 PRF1 PRKCB PRKCD PRKCH PRKRA PRMT1 PRMT7 PROC PRPF19 PRPF40A PRPF8 PRXL2A PSENEN PSMA2 PSMA3 PSMA4 PSMA6 PSMB10 PSMB5 PSMB8 PSMC3 PSMD14 PSMD6 PSMD7 PSMD9 PSME3IP1 PSTPIP1 PSTPIP2 PTAFR PTBP3 PTCRA PTGDS PTGER2 PTGER4 PTK2 PTK7 PTMS PTP4A2 PTPMT1 PTPN1 PTPN12 PTPN2 PTPRC PTPRE PTPRS PTRHD1 PXK PXN PYCARD PYCR2 PYGL PYHIN1 QDPR QKI QPCT R3HDM1 RAB11FIP1 RAB27A RAB34 RAB37 RAB3D RAB40B RAB4B RAB8A RAB8B RABEP1 RABGAP1L RALGPS2 RANBP1 RAP1GAP2 RAP1GDS1 RAP2A RASA2 RASA3 RASD1 RASGEF1B RASGRP1 RASSF4 RASSF8 RBBP4 RBBP7 RBCK1 RBIS RBL2 RBM3 RBM34 RBM6 RBP7 RBPJ RBPMS RBX1 RCBTB2 RCN2 RCSD1 RDH14 REC8 RECQL5 RELT REPIN1 RESF1 REX1BD RFC1 RGCC RGS2 RGS7 RHBDD1 RHBDF2 RHEB RHOA RHOB RHOF RHOG RIN2 RIN3 RIOK2 RIOX2 RMC1 RNASE6 RNASEH2B RNASEK RNASET2 RNF11 RNF130 RNF24 RNF5 ROGDI ROMO1 RORA RPAP3 RPL14 RPL22L1 RPL23 RPL28 RPL30 RPL36 RPL37A RPL6 RPL8 RPLP0 RPN2 RPP25 RPS11 RPS15 RPS23 RPS3A RPS5 RPS6KA2 RPS6KA4 RPS6KA5 RPS8 RRAGC RRAS RRBP1 RRP7A RTF2 RTRAF RUBCN RUBCNL RUFY1 RUFY3 RUNX2 RUNX3 RXRA RYK S100A10 S100A11 S100A12 S100A4 S100A6 S100A8 S100A9 S1PR1 SAMD3 SAMHD1 SAMSN1 SAP18 SAP30BP SCAF11 SCAMP2 SCAMP4 SCAMP5 SCARA5 SCARB1 SCARB2 SCCPDH SCFD1 SCIMP SCN9A SCRN1 SCT SDCBP SDHAF3 SEC11C SEC31A SEC61A1 SEC61B SEC61G SEC62 SEC63 SECTM1 SEL1L3 SELENOF SELENOH SELENOK SELENOM SELENOS SELL SELPLG SENP2 SENP6 SEPHS1 SEPTIN11 SEPTIN2 SEPTIN6 SEPTIN9 SERBP1 SERF2 SERINC2 SERINC5 SERPINA1 SERPINB6 SERPINB8 SERPINF1 SERPINF2 SERTAD2 SERTAD3 SET SETBP1 SFMBT2 SFT2D1 SFT2D2 SGK1 SGSM3 SGTB SH2D1A SH2D3C SH3BGRL3 SH3KBP1 SHD SHISA5 SHKBP1 SHTN1 SIDT1 SIGIRR SIGLEC10 SIGLEC6 SINHCAF SIRAL2 SIRPA SIRT2 SIT1 SIVA1 SKAP1 SKAP2 SKI SKIC3 SLA SLA2 SLAMF7 SLC11A1 SLC12A2 SLC12A3 SLC15A4 SLC1A5 SLC20A1 SLC24A4 SLC25A29 SLC25A3 SLC25A37 SLC25A45 SLC25A5 SLC2A1 SLC2A11 SLC2A3 SLC2A6 SLC2A8 SLC30A5 SLC31A2 SLC33A1 SLC35B1 SLC35E1 SLC35F3 SLC35H1 SLC37A1 SLC38A1 SLC39A10 SLC39A6 SLC3A2 SLC41A2 SLC43A3 SLC44A2 SLC4A3 SLC66A2 SLC7A11 SLC7A5 SLC7A6 SLC7A7 SLC8A1 SLC9A7 SLC9A9 SLCO3A1 SLFN5 SLITRK5 SMAP2 SMARCB1 SMARCC2 SMARCE1 SMC6 SMCHD1 SMCO4 SMIM14 SMIM5 SMPD3 SMU1 SNCA SNF8 SNRK SNRNP25 SNRPA SNRPB SNRPD1 SNRPD3 SNRPG SNRPN SNTA1 SNX18 SNX3 SNX4 SNX9 SOAT1 SOD2 SORL1 SOX4 SP110 SP140L SPATS2 SPCS1 SPCS2 SPCS3 SPI1 SPIB SPINT2 SPNS3 SPOCK2 SQSTM1 SRD5A3 SREK1IP1 SRGAP2 SRM SRP14 SRP19 SRP72 SRPRA SRPRB SRSF6 SRSF9 SSBP3 SSBP4 SSH2 SSNA1 SSR1 SSR3 SSR4 SSX2IP ST14 ST3GAL2 ST3GAL4 ST6GALNAC4 STAB1 STAMBPL1 STAT1 STAT2 STK11IP STK17A STK4 STMN1 STOM STRADA STRBP STT3A STX10 STX18 STX7 SUB1 SULF2 SULT1A1 SUMF2 SUMO2 SUMO3 SUN2 SUPT3H SUPT5H SUSD1 SUSD3 SUZ12 SVIL SVIP SYCP2L SYK SYNE1 SYNE2 SYNGR1 SYS1 SYTL1 SYTL3 TACC1 TAF10 TAGLN2 TAMALIN TAOK3 TAPBP TARBP1 TASL TASP1 TATDN3 TBC1D10C TBC1D32 TBC1D4 TBC1D9 TBC1D9B TBCA TBCC TBL1X TBL1XR1 TBXAS1 TC2N TCEA1 TCF3 TCF4 TCF7 TCF7L2 TCL1A TEP1 TES TESC TEX2 TFAM TFPT TFRC TGFBI TGFBR2 TGIF1 THEMIS THOC6 THOC7 THUMPD2 TIAM1 TIFAB TIMM10 TIMM13 TIMM8B TIMP1 TIMP2 TKT TLCD1 TLE1 TLE4 TLR10 TLR2 TLR4 TLR7 TLR8 TLR9 TM2D2 TM7SF2 TM7SF3 TM9SF2 TM9SF3 TMA16 TMBIM6 TMC6 TMCO1 TMED10 TMED2 TMED3 TMED4 TMED9 TMEM106B TMEM109 TMEM131 TMEM131L TMEM141 TMEM14C TMEM154 TMEM176A TMEM176B TMEM179B TMEM192 TMEM204 TMEM208 TMEM230 TMEM242 TMEM243 TMEM258 TMEM263 TMEM268 TMEM38B TMEM53 TMEM59 TMEM71 TMEM8B TMIGD2 TMPO TMSB10 TMSB4X TMX1 TMX3 TMX4 TNF TNFAIP2 TNFRSF10B TNFRSF17 TNFRSF1B TNFRSF21 TNFRSF25 TNFRSF4 TNFSF10 TNFSF12 TNIK TNKS2 TNNI2 TOMM6 TOP1 TOR1AIP1 TOR3A TP53I11 TP53I13 TP53RK TPI1 TPM2 TPM4 TPP1 TRABD TRAF3IP3 TRAF4 TRAF5 TRAM1 TRANK1 TRAPPC5 TRAT1 TRDMT1 TREM1 TRIM13 TRIM22 TRIM44 TRIM5 TRMT13 TRMU TRPM2 TSC22D3 TSPAN13 TSPAN14 TSPAN3 TSPAN31 TSPAN32 TSPO TSPYL2 TTC17 TTC3 TTC39A TTC7A TTYH2 TTYH3 TUBA1B TUBA4A TUBB TUBB6 TUBG1 TULP4 TUT4 TXLNA TXN TXNDC5 TXNIP TXNL4A U2AF1L4 UBAC1 UBAC2 UBB UBC UBE2A UBE2D2 UBE2E2 UBE2E3 UBE2G2 UBE2I UBE2J1 UBE2L3 UBE2S UBE2W UBE3A UBL5 UBL7 UBTF UBXN11 UBXN4 UCHL3 UCHL5 UCK2 UCP2 UFL1 UFM1 UGCG UIMC1 ULK1 UNC119 UNC50 UNC93B1 UPF2 UPK3A UPP1 UQCR10 USF2 USF3 USO1 USP24 USP3 USP36 USP9Y UTP6 UVRAG VAMP5 VAMP8 VASH1 VASP VAV3 VCAN VEGFB VEZF1 VIPR2 VMA21 VMP1 VNN2 VPS36 VPS45 VRK2 VSIR VSTM1 WDFY2 WDFY4 WDR1 WDR41 WDR81 WIPF1 WNT10A XBP1 XPA XPNPEP1 YBX3 YIF1A YIPF4 YIPF6 YPEL1 YPEL2 YPEL3 YPEL5 YTHDF2 YWHAB YWHAE ZAP70 ZBED11 ZBTB10 ZBTB33 ZBTB38 ZC3H15 ZDHHC14 ZDHHC17 ZDHHC2 ZDHHC20 ZDHHC21 ZDHHC4 ZFAND5 ZFAT ZFHX3 ZFP36L1 ZFP36L2 ZFYVE26 ZMYM2 ZMYND11 ZNF22 ZNF251 ZNF254 ZNF280D ZNF296 ZNF326 ZNF385A ZNF428 ZNF506 ZNF524 ZNF556 ZNF589 ZNF706 ZNF713 ZNF789 ZNF791 ZNRF2
Column: pnas.2221007120.sd06.xlsx-plasmacytoid_DCs-Unnamed_0
Caption: Dataset S06 (XLSX)  Click here for additional data file

Genes (1973): AAK1 ABCC3 ABCC4 ABHD16A ABI3 ABLIM3 ABRACL ACAA1 ACAP1 ACAP2 ACRBP ACSBG1 ACTB ACTG1 ACTN1 ACTR2 ACTR3B ADA2 ADAM9 ADAR ADCY7 ADGRE5 ADISSP ADSS2 AGFG1 AGPAT1 AGPAT2 AGPAT3 AGTPBP1 AGTRAP AHNAK AIF1 AIMP1 AIP AKAP13 AKAP19 AKNA AKR1A1 AKT1 ALKBH7 ALOX12 ALOX5AP AMD1 AMFR ANAPC16 ANKHD1 ANKRD11 ANKRD12 ANKRD13D ANKRD28 ANKRD33B ANKRD44 ANKRD9 ANO6 ANTKMT ANXA1 ANXA2 ANXA3 ANXA5 ANXA6 AOAH AP2S1 AP3B1 APBB1IP APH1A APLP2 APOBEC3G APOL6 APP APRT AQP10 ARAP1 ARAP2 ARF1 ARG2 ARGLU1 ARHGAP15 ARHGAP18 ARHGAP21 ARHGAP25 ARHGAP26 ARHGAP30 ARHGAP32 ARHGAP4 ARHGAP6 ARHGAP9 ARHGDIA ARHGEF1 ARHGEF12 ARHGEF2 ARID4B ARID5B ARL14EP ARL4C ARL5A ARL6IP4 ARPC1B ARPC3 ARPC5 ARPC5L ARRB2 ASAP2 ASGR1 ASH1L ATF4 ATF7IP ATG3 ATL1 ATM ATP2A3 ATP2B1 ATP2C1 ATP5F1B ATP5F1C ATP5F1D ATP5F1E ATP5IF1 ATP5MC1 ATP5MC2 ATP5MC3 ATP5ME ATP5MF ATP5MG ATP5MK ATP5PD ATP5PO ATP6AP1 ATP6AP2 ATP6V0B ATP6V1G1 ATP9A ATRAID ATRX AURKAIP1 AZI2 AZU1 B3GAT3 BABAM1 BAG1 BANF1 BANK1 BAX BBLN BCL10 BCL11B BCL2 BCL2A1 BCL2L1 BCL2L2 BCLAF1 BEND2 BEX3 BIN1 BIRC3 BIRC6 BLOC1S1 BLOC1S2 BLOC1S6 BMP6 BOD1L1 BORCS7 BPTF BRD7 BRI3 BST2 BTF3 BTF3L4 BTG1 BTG2 BTN3A2 BUB3 BUD23 BZW1 C11orf58 C12orf75 C12orf76 C18orf32 C19orf33 C19orf38 C19orf53 C1D C1QBP C1orf162 C1orf198 C1orf56 C5AR1 C9orf72 C9orf78 CA2 CACYBP CALCOCO2 CALD1 CALHM6 CALM3 CAMK4 CAMLG CANX CAPG CAPN1 CARD16 CARD19 CARHSP1 CASP1 CASP8 CAST CAVIN2 CBX3 CCDC107 CCDC12 CCDC69 CCDC71L CCDC85B CCDC88C CCDC92 CCL5 CCM2 CCND2 CCND3 CCNI CCNL1 CCNL2 CCR1 CCT3 CCT4 CCT5 CCT6A CCT7 CCT8 CD14 CD151 CD164 CD2 CD226 CD247 CD27 CD2BP2 CD300A CD300E CD302 CD36 CD37 CD3D CD3E CD3G CD4 CD44 CD46 CD48 CD52 CD53 CD7 CD74 CD81 CD82 CD86 CD9 CD96 CDA CDC14B CDC26 CDC40 CDC42EP3 CDC42SE1 CDC73 CDIP1 CDK11A CDK13 CDK2AP1 CDKN1A CDKN1B CDKN2D CDV3 CEBPB CEBPD CEBPZ CEBPZOS CELF1 CENPC CEP350 CERT1 CFD CFL1 CFP CHCHD1 CHCHD10 CHCHD2 CHCHD5 CHCHD7 CHD1 CHD2 CHMP4A CHP1 CHURC1 CIAO1 CIAO2A CIAO2B CIB1 CIRBP CIRSR CISD3 CITED2 CKLF CLDN5 CLDND1 CLEC12A CLEC1B CLEC2B CLEC2D CLEC2L CLEC4A CLEC7A CLIC4 CLIP2 CLK1 CLNS1A CLPP CLU CMIP CMTM3 CMTM5 CMTM6 CNBP CNIH4 CNOT2 CNOT7 CNPY2 CNST CNTRL COMMD6 COMMD8 COPB1 COPE COPS5 COPS6 COPS9 CORO1A CORO1C CORO7 COX16 COX4I1 COX5A COX5B COX6A1 COX6C COX7A2 COX7B COX7C CPNE5 CPPED1 CPQ CPVL CREBZF CRIP1 CRLF3 CRYBG1 CSF1R CSF2RA CSGALNACT2 CSNK1G2 CSNK2B CSTA CSTB CTDNEP1 CTDSPL CTNNAL1 CTSA CTSB CTSH CTSS CTSZ CTTN CUL3 CUTA CWF19L2 CX3CR1 CXCL16 CXCL3 CXCL5 CXCR4 CYB561D2 CYB5R3 CYBA CYBB CYLD CYP20A1 CYRIA CYRIB CYTH1 CYTH4 CYTIP DAAM1 DAB2 DAP DAPP1 DBI DBN1 DBP DCP2 DCTN3 DCXR DDOST DDT DDX17 DDX18 DDX21 DDX24 DDX39B DDX3X DDX46 DDX5 DDX6 DECR1 DEF6 DEGS1 DEK DENND10 DENND2D DENR DERA DGCR6L DGKA DGUOK DHRS3 DHRS7 DMTN DMXL2 DNAJA1 DNAJB14 DNAJC19 DNAJC7 DNAJC8 DNM2 DNM3 DNTTIP2 DOCK10 DOCK2 DOCK8 DPP7 DPY30 DPYD DPYSL2 DRAM2 DRAP1 DSTN DUSP1 DUSP6 DUT DYNC1H1 DYNC1I2 DYNLL1 DYNLT5 DYRK2 E2F1 ECH1 ECHDC1 EDF1 EEF1A1 EEF1B2 EEF1D EEF1G EEF2 EFHC2 EFHD2 EFNB1 EFR3A EGF EGFL7 EGLN3 EHD1 EHD3 EIF1 EIF2AK1 EIF2B2 EIF2S2 EIF2S3 EIF3A EIF3D EIF3E EIF3F EIF3G EIF3H EIF3I EIF3K EIF3L EIF3M EIF4A1 EIF4A2 EIF4A3 EIF4B EIF4E3 EIF5 EIF5B EIF6 ELK4 ELOC ELOVL5 ELOVL7 EMB EMC3 EMC7 EML4 EMP3 ENDOD1 ENKUR ENTPD1 ENY2 EP300 EPC1 EPOR ERCC5 ERGIC1 ERGIC2 ERH ERICH1 ERO1A ERP29 ERP44 ERV3-1 ESAM ESCO1 ESF1 ETFA ETFB ETS1 EVI2A EVI2B EVI5 EVL EXOSC1 EZR F11R F13A1 F2R F2RL3 FAH FAM107B FAM133B FAM174C FAM50A FARS2 FAU FAXDC2 FBXL15 FBXL5 FBXW7 FBXW9 FCGRT FCN1 FERMT3 FGD2 FGD3 FGD4 FGL2 FGR FHL1 FHL2 FIBP FIP1L1 FIS1 FKBP1A FKBP1B FKBP5 FKBP8 FLNA FLT3LG FMNL1 FNBP1 FNBP1L FNBP4 FNDC10 FNTB FOXP1 FPR1 FRMD3 FRMD4B FRYL FTH1 FUS FYN FYRD1 G3BP1 GABARAP GADD45A GADD45B GADD45GIP1 GALM GAPDH GAS2L1 GATA1 GATA2 GBP2 GBP5 GCA GCC2 GCLM GDI2 GET1 GFI1B GGNBP2 GHITM GIMAP1 GIMAP2 GIMAP4 GIMAP5 GIMAP6 GIMAP7 GIMAP8 GLA GLG1 GLIPR1 GLIPR2 GLOD4 GLRX GLTP GLUL GMFG GMPR GNAQ GNAS GNAZ GNB2 GNB5 GNG10 GNG11 GNG2 GNG5 GNPTG GNS GOLGA7 GP1BA GP1BB GP6 GP9 GPATCH8 GPBP1 GPR155 GPR183 GPR65 GPRIN3 GPS2 GPX4 GRAP2 GRHL1 GRINA GRK5 GRK6 GRN GSDMD GSN GSTK1 GSTO1 GSTP1 GTF2A2 GTF3A GTPBP2 GUCY1A1 GUCY1B1 GUK1 GYPC GZMA GZMK GZMM H1-0 H1-10 H1-2 H1-3 H1-4 H2AC6 H2AC8 H2AJ H2AZ2 H2BC11 H2BC5 H3-3A H3C10 H4C3 HACD4 HADHA HADHB HAGH HAX1 HBA1 HBQ1 HCK HCLS1 HCST HDGF HEBP2 HECTD1 HEMGN HERPUD1 HEXIM2 HGD HIGD2A HINT1 HLA-DMA HLA-DMB HLA-DPA1 HLA-DQB1 HLA-DRA HLA-DRB1 HLA-E HLA-F HM13 HMGB1 HMOX1 HNMT HNRNPA0 HNRNPA1 HNRNPA3 HNRNPC HNRNPDL HNRNPF HNRNPH1 HNRNPH3 HNRNPM HNRNPR HNRNPU HOMER2 HP1BP3 HPGD HRH2 HSD17B11 HSP90AA1 HSP90AB1 HSP90B1 HSPA1A HSPA5 HSPA8 HSPA9 HSPE1 HYI ICAM2 ICAM3 IDI1 IER2 IER3 IER3IP1 IER5 IFI16 IFI27L1 IFI30 IFITM1 IFITM2 IFNAR1 IFNAR2 IFNGR1 IFNGR2 IGF1R IGF2BP2 IGF2BP3 IGF2R IGFLR1 IGLL1 IGSF6 IK IKZF1 IL10RA IL10RB IL13RA1 IL16 IL17RA IL2RG IL32 IL6R IL7R ILF2 ILK IMP3 IMP4 IMPDH1 INAFM2 INF2 INKA1 INKA2 INPP4B INPP5A IPO11 IQGAP1 IQGAP2 IQSEC1 IRF1 IRF3 IRF7 ISCA1 ISG15 ISG20 IST1 ITGA2B ITGA4 ITGAE ITGAL ITGAM ITGAX ITGB1BP1 ITGB2 ITGB3 ITGB5 ITM2B JAM3 JAML JMJD1C JPT1 JPT2 JUNB JUND KANSL1 KCTD12 KDM2A KGD4 KHDRBS1 KIAA0513 KIAA0930 KIF22 KIF2A KIFAP3 KIFC3 KLF13 KLF2 KLF4 KLF6 KLRG1 KMT2C KMT2E KRAS KRT10 KRT18 KRTCAP2 KTN1 LAMTOR1 LAMTOR2 LAMTOR4 LAMTOR5 LAPTM4A LAPTM5 LARP7 LBH LCK LCN2 LCP1 LDHA LDHB LENG8 LEPROT LEPROTL1 LGALS1 LGALS2 LGALS3 LGALS9 LGALSL LILRA1 LILRA2 LILRA5 LILRB1 LILRB2 LILRB3 LIMD2 LIME1 LIMS1 LITAF LLPH LMAN2 LMNA LNPEP LPAR6 LPGAT1 LPIN2 LPXN LRP1 LRP12 LRPAP1 LRRC25 LRRFIP1 LRRK2 LSM3 LSM4 LSM5 LSM6 LSM7 LSM8 LSP1 LST1 LTA4H LTB LTBP1 LUC7L3 LXN LY6E LY6G6D LY6G6F LY86 LY96 LYAR LYPLAL1 LYRM2 LYSMD2 LYZ M6PR MACROH2A1 MAD1L1 MAF MAFB MAFG MAGED2 MAGOH MALT1 MAML2 MAN1A1 MAN2B1 MAP1A MAP3K1 MAP3K11 MAP3K2 MAP3K3 MAP3K7CL MAP7D1 MAPKAPK2 MAPRE2 MAST4 MAVS MAX MBD2 MBTPS1 MCL1 MCUB MCUR1 MDFIC MDH2 MDM4 MEAF6 MED10 MED13 MED13L MEIS1 MESD METAP2 METRNL METTL23 METTL26 METTL9 MFAP3L MFN2 MFSD1 MFSD2B MGAT1 MGAT4A MGAT4B MGLL MGST3 MIA2 MICALL2 MICOS10 MICOS13 MIEN1 MIF MINDY1 MISP3 MLF2 MLH3 MLLT6 MLX MMD MMRN1 MNDA MOB1B MOB3C MPEG1 MPHOSPH8 MPIG6B MPO MPP1 MPST MRPL14 MRPL18 MRPL20 MRPL33 MRPL34 MRPL41 MRPL43 MRPL52 MRPL54 MRPL57 MRPS18C MRPS21 MRPS24 MRPS26 MRPS34 MS4A6A MS4A7 MSANTD3 MSL3 MSRB3 MT-ATP6 MT-CO3 MT-CYB MT-ND1 MT-ND2 MT-ND4 MT2A MTCH1 MTDH MTFR1L MTIF3 MTPN MTURN MVP MX1 MX2 MXD4 MYB MYCBP2 MYD88 MYDGF MYH9 MYL12A MYL6 MYL9 MYLK MYO1F MYO9B MZT2A MZT2B N4BP2L2 NAA10 NAAA NACA NADK NAGK NAIP NAP1L1 NAPRT NCF1 NCF2 NCK1 NCK2 NCKAP1 NCKAP1L NCKIPSD NCOA4 NCOR2 NDST1 NDUFA1 NDUFA10 NDUFA11 NDUFA12 NDUFA13 NDUFA2 NDUFA3 NDUFAB1 NDUFAF3 NDUFB1 NDUFB10 NDUFB11 NDUFB2 NDUFB3 NDUFB5 NDUFB7 NDUFB8 NDUFB9 NDUFC1 NDUFC2 NDUFS3 NDUFS6 NDUFS7 NDUFS8 NDUFV2 NECAP2 NEDD8 NEMF NENF NEXN NFAM1 NFE2 NFE2L2 NFKBIA NICOL1 NIFK NINJ1 NIPA1 NIPBL NLRC5 NLRP1 NME2 NME3 NMI NOL7 NOMO1 NOP10 NOP53 NOSIP NPM1 NPTN NRBF2 NREP NRGN NSA2 NSD1 NSD3 NT5C3A NT5M NUB1 NUCKS1 NUCLEOLIN NUDCD2 NUDT1 NUDT16 NUFIP2 NUP214 NUP50 NUTF2 OAZ1 OCIAD1 ODC1 ODF2L OGA OGFR OGFRL1 OGT OPTN ORAI2 ORMDL1 OS9 OSBPL11 OSBPL8 OST4 OSTC OSTF1 OTUD5 OXNAD1 OXR1 P2RX1 P2RY1 P2RY13 PA2G4 PABPC4 PADI4 PAFAH1B1 PAG1 PAK1 PAK2 PALM2AKAP2 PARD3 PARL PARP14 PARVB PARVG PAXX PBX1 PCLAF PCM1 PCSK6 PCTP PDCD5 PDCD6 PDCD6IP PDE3A PDE5A PDGFA PDGFB PDGFC PDIA3 PDIA6 PDLIM1 PDLIM2 PDLIM7 PDXK PDZK1IP1 PEAR1 PEBP1 PELI1 PEPD PET100 PF4 PF4V1 PFDN2 PFDN5 PGAM1 PGLS PGRMC1 PHAX PHB1 PHB2 PHF1 PHF14 PHF3 PICALM PIK3CB PIK3CD PIK3IP1 PIK3R1 PILRA PIM1 PITPNM2 PKIG PKM PKN2 PLA2G12A PLAAT1 PLAAT4 PLAUR PLBD1 PLCG2 PLEC PLEK PLP2 PLSCR1 PLXNB2 PMPCB PNISR PNMA1 PNN PNPLA6 PNPLA8 PNRC1 PNRC2 POLD4 POLE4 POLR1D POLR2B POLR2F POLR2I POLR2J POLR2K POLR2L POMP POU2F2 PPA1 PPBP PPDPF PPIB PPIG PPM1A PPM1G PPP1CA PPP1R10 PPP1R14A PPP1R14B PPP1R15A PPP1R2 PPP1R7 PPP2R5C PPP4R3A PPT1 PRDM1 PRDM2 PRDX1 PRDX2 PRDX6 PRELID1 PREX1 PRKAG2 PRKAR1B PRKAR2B PRKDC PRMT1 PRMT2 PROS1 PROSER2 PRP4K PRPF38B PRR13 PRR7 PRRC2C PRSS57 PRTFDC1 PRUNE1 PSAP PSMA1 PSMA2 PSMA3 PSMA5 PSMA7 PSMB1 PSMB10 PSMB2 PSMB3 PSMB6 PSMB7 PSMB8 PSMB9 PSMD12 PSMD13 PSMD4 PSMD8 PSMD9 PSME1 PSME2 PSMG2 PSTPIP1 PSTPIP2 PTAFR PTBP3 PTCRA PTGER2 PTGER4 PTGES3 PTGES3L PTGIR PTGS1 PTK2 PTPN12 PTPN18 PTPN2 PTPN6 PTPRC PTPRE PTPRJ PVALB PXDC1 PYCARD PYCR2 PYGB PYURF R3HDM2 R3HDM4 RAB11A RAB11FIP1 RAB13 RAB18 RAB1B RAB27B RAB2A RAB31 RAB32 RAB37 RAB4A RAB5IF RAB6B RAC2 RACK1 RAD21 RAD23A RAN RANBP1 RAP1A RAP1B RAPGEF6 RARA RASAL3 RASSF3 RASSF4 RASSF5 RBBP6 RBIS RBL2 RBM25 RBM3 RBM33 RBM38 RBM39 RBM6 RBM8A RBMS1 RBMX RBPJ RBPMS2 RC3H1 RCAN3 RCSD1 RDH11 REEP5 REL RER1 RESF1 REX1BD RFC1 RFX2 RGS10 RGS14 RGS18 RGS19 RGS6 RHOB RHOG RHOH RIPOR2 RIT1 RNASE6 RNASET2 RNF11 RNF114 RNF125 RNF126 RNF13 RNF144B RNF149 RNF166 RNF187 RNF213 RNMT RNPEP RO60 ROCK2 ROMO1 RORA RPA1 RPA2 RPL10 RPL10A RPL11 RPL12 RPL13 RPL13A RPL14 RPL15 RPL17 RPL18 RPL18A RPL19 RPL21 RPL22 RPL22L1 RPL23 RPL23A RPL24 RPL26 RPL27 RPL27A RPL28 RPL29 RPL3 RPL30 RPL31 RPL32 RPL34 RPL35 RPL35A RPL36 RPL36A RPL36AL RPL37 RPL37A RPL38 RPL39 RPL4 RPL41 RPL5 RPL6 RPL7 RPL7A RPL7L1 RPL8 RPL9 RPLP0 RPLP1 RPLP2 RPN2 RPP21 RPS10 RPS11 RPS12 RPS13 RPS14 RPS15 RPS15A RPS16 RPS17 RPS18 RPS19 RPS2 RPS20 RPS21 RPS23 RPS24 RPS25 RPS26 RPS27 RPS27A RPS27L RPS28 RPS29 RPS3 RPS3A RPS4X RPS4Y1 RPS5 RPS6 RPS6KA1 RPS6KA3 RPS7 RPS8 RPS9 RPSA RSF1 RSL1D1 RSL24D1 RSRP1 RSU1 RTF1 RTRAF RUFY1 RXRA S100A10 S100A11 S100A12 S100A4 S100A6 S1PR4 SAFB SAMD14 SAMD3 SAMD9 SAMHD1 SAMSN1 SAP18 SARAF SASH3 SAT1 SAV1 SBDS SCAF11 SCAMP2 SCFD2 SCIMP SCLT1 SCN1B SCPEP1 SDCBP SDF2L1 SDHB SDHD SDR39U1 SEC11A SEC11C SEC61B SEC61G SEC62 SELENOF SELENOH SELENOM SELENOS SELL SELP SELPLG SENP6 SEPHS2 SEPTIN1 SEPTIN11 SEPTIN4 SEPTIN5 SEPTIN9 SERBP1 SERF2 SERINC1 SERP1 SERPINA1 SERPINE1 SET SETX SF1 SF3B1 SF3B4 SF3B5 SF3B6 SFPQ SGK1 SH3BGRL SH3BGRL2 SH3BGRL3 SH3BP1 SH3BP2 SH3GLB1 SH3KBP1 SH3TC2 SHKBP1 SHPRH SHTN1 SIRPB1 SIRT7 SIT1 SIVA1 SKAP1 SKAP2 SKIL SLA SLA2 SLC10A3 SLC11A1 SLC16A3 SLC20A1 SLC25A3 SLC25A5 SLC25A6 SLC2A4RG SLC2A5 SLC35D1 SLC37A1 SLC38A1 SLC38A12 SLC39A3 SLC40A1 SLC4A7 SLC66A3 SLC7A7 SLC8A1 SLFN5 SLIRP SLX4 SMAP2 SMARCA5 SMC1A SMC3 SMCHD1 SMCO4 SMDT1 SMIM24 SMIM26 SMIM3 SMIM5 SMOX SMU1 SNAP23 SNCA SNF8 SNN SNRK SNRNP70 SNRPB SNRPB2 SNRPD1 SNRPD2 SNRPD3 SNRPE SNRPF SNRPG SNU13 SNW1 SNX17 SNX6 SOD1 SON SORL1 SP100 SP110 SPARC SPCS1 SPCS2 SPCS3 SPHK1 SPI1 SPINK2 SPINT2 SPNS1 SPOCD1 SPOCK2 SPSB3 SPTB SPTLC2 SPX SQOR SRC SREK1IP1 SRGN SRI SRP19 SRP9 SRPK2 SRRM1 SRRM2 SRSF1 SRSF11 SRSF2 SRSF3 SRSF5 SRSF7 SS18L2 SSB SSBP1 SSBP2 SSBP4 SSNA1 SSR1 SSR2 SSR3 SSR4 SSX2IP ST13 ST3GAL3 ST3GAL4 ST3GAL6 ST7 ST8SIA4 STAG2 STAT1 STAT2 STIM1 STING1 STK10 STK17A STK17B STK38 STK4 STMP1 STOM STON2 STRN4 STUB1 STX10 STX12 STX16 STXBP2 SUB1 SUCLG1 SUCNR1 SUGT1 SULF2 SUMO1 SUMO2 SUN2 SUPT16H SURF1 SURF2 SUSD3 SVIP SYF2 SYNE1 SYNE2 SYNRG SYTL1 SYTL4 TAF1D TAF7 TAGAP TAGLN2 TAL1 TALDO1 TANK TAPBP TATDN1 TAX1BP1 TAX1BP3 TBC1D10C TBCA TBPL1 TBXA2R TCEA1 TCEAL3 TCEAL9 TCF25 TCF7 TCIRG1 TECR TENT5C TES TEX264 TEX9 TFPI TGFB1 TGFB1I1 TGFBI TGFBR2 THBS1 THEMIS2 THOC3 THRAP3 TIAL1 TIMM13 TIMP1 TIMP2 TJP2 TKT TLE5 TLK1 TLN1 TLR4 TLR8 TM2D1 TM9SF2 TMA7 TMBIM4 TMBIM6 TMC6 TMC8 TMCO1 TMED10 TMED5 TMED9 TMEM106C TMEM123 TMEM134 TMEM140 TMEM14B TMEM154 TMEM158 TMEM165 TMEM176B TMEM179B TMEM208 TMEM243 TMEM256 TMEM258 TMEM259 TMEM35B TMEM40 TMEM50A TMEM59 TMEM91 TMEM9B TMF1 TMPO TMSB10 TMSB4X TNFAIP2 TNFAIP8 TNFRSF1B TNFRSF25 TNFSF10 TNFSF12 TNFSF13 TNFSF13B TNFSF4 TNNC2 TNRC6B TNXB TOB1 TOMM20 TOMM22 TOMM6 TOMM7 TOR1AIP1 TPI1 TPM1 TPM4 TPR TPST2 TPT1 TRA2A TRABD TRADD TRAF3IP3 TRAPPC1 TRAPPC3L TRAPPC5 TRAPPC9 TRAT1 TREML1 TRIM22 TRIM38 TRIM44 TRIM58 TRMT112 TSC22D1 TSLIG1 TSPAN13 TSPAN14 TSPAN18 TSPAN33 TSPAN9 TSPO TSSC4 TST TSTD1 TTC14 TTC3 TTC39C TTC7B TUBA1A TUBA1B TUBA1C TUBA4A TUBA8 TUBB1 TUBB2A TUBB4B TUBB6 TUFM TUT4 TWSG1 TXN TXNDC17 TXNIP TYMP TYROBP U2SURP UBA52 UBAC2 UBB UBE2B UBE2D1 UBE2D2 UBE2D3 UBE2I UBE2L6 UBE2V1 UBL4A UBLCP1 UBR2 UBXN1 UBXN4 UFL1 UNC93B1 UQCR10 UQCRB UQCRC1 UQCRC2 UQCRFS1 UQCRH UQCRQ URI1 USP15 USP16 USP25 USP3 USP8 UTRN UXT VAMP2 VAMP5 VCAN VCL VDAC1 VDAC3 VIM VKORC1L1 VMP1 VPS13C VPS29 VPS35 VPS36 VPS4B VWA8 WAPL WARS1 WAS WASHC3 WASHC4 WBP2 WDR1 WDR74 WDR82 WSB1 WTAP WWP1 XBP1 XK XPNPEP1 XRCC5 XRCC6 XRN2 YBX1 YBX3 YDJC YIPF4 YPEL3 YTHDF2 YWHAB YWHAH YWHAQ YWHAZ ZBED11 ZC3H13 ZC3H15 ZC3HAV1 ZCCHC17 ZFAND3 ZFAND5 ZFP36 ZFP36L1 ZFP36L2 ZFX ZFYVE16 ZNF106 ZNF148 ZNF185 ZNF217 ZNF276 ZNF292 ZNF511 ZNF638 ZNF644 ZNF655 ZNF706 ZYX
Column: pnas.2221007120.sd06.xlsx-progenitors-Unnamed_0
Caption: Dataset S06 (XLSX)  Click here for additional data file

Paper: PMC10293805 (part 20 of 24)
